Paper: PMC12728484 (part 1 of 2)
Gene lists read by software from the paper's tables and supplementary files (Rummagene). Names were converted to human gene symbols, whatever the organism studied; row order is not kept.

Column: CAC2-45-1760-s002.xlsx-Supplementary_Table_S3-Supplementary_Table_S3_Differentially_expressed_genes_between_distal-like_EpS_proximal-like_EpS_and_EERT_transcriptomic_subtypes
Genes (1695): A4GALT ABCA1 ABCA12 ABCA13 ABCA8 ABCB4 ABCC1 ABCC2 ABCC4 ABCC6 ABCC9 ABCE1 ABL2 ABLIM1 ACACA ACE ACKR1 ACKR4 ACP5 ACSBG2 ACSM3 ACTA1 ACTC1 ACTG2 ACTR3B ACVR1C ACVRL1 ADAM10 ADAM12 ADAM19 ADAM33 ADAMTS12 ADAMTS14 ADAMTS17 ADAMTS2 ADAMTS6 ADAMTS8 ADAMTSL1 ADAMTSL2 ADAMTSL4 ADAP2 ADCY2 ADCYAP1 ADGRA2 ADGRB1 ADGRE1 ADGRF5 ADGRG6 ADGRL4 ADH1B ADI1 ADIPOQ ADORA3 ADRA2A AEBP1 AEBP2 AFAP1L1 AFDN AFF2 AFP AGBL2 AGFG2 AGT AHCY AIF1 AIF1L AIM2 AJAP1 AJUBA AKNAD1 AKR1B1 AKR1C1 AKR1C2 AKR1C3 AKT3 ALCAM ALDH1A1 ALDH1A3 ALDH3A2 ALDH3B1 ALDH7A1 ALDH9A1 ALG14 ALOX12B ALOX5AP ALPK1 ALPK2 AMD1 AMMECR1 AMOTL1 AMPH ANGPT2 ANGPTL1 ANGPTL2 ANGPTL5 ANGPTL7 ANK1 ANKH ANKRD18A ANKRD18B ANKRD31 ANKS1B ANO5 ANTXR1 ANXA3 ANXA4 ANXA6 ANXA8 AP1S3 AP3B2 APBB1IP APC2 APLN APLP2 APOBEC3B APOBEC3D APOBEC3G APOC1 APOC2 APOD APOE APOL4 AR ARAP3 ARFGEF2 ARG1 ARHGAP10 ARHGAP23 ARHGAP42 ARHGDIG ARHGEF15 ARHGEF18 ARHGEF26 ARHGEF28 ARL4A ARL4C ARL6IP5 ARPP21 ART4 AS3MT ASIC2 ASL ASPG ASPN ASPRV1 ASS1 ATCAY ATP10B ATP11A ATP13A4 ATP1A1 ATP1A2 ATP1A3 ATP2B1 ATP2C2 ATP6V0D2 ATP6V1C2 ATP8B1 ATP8B2 ATP8B4 AVIL AXIN2 AZGP1 AZIN2 B4GALNT3 B4GALNT4 B4GALT4 BAIAP3 BAMBI BCAM BCAR3 BCAT1 BCHE BCL11A BCL2L1 BCL6 BCL6B BEX2 BGN BHLHE40 BIRC3 BIRC7 BLNK BLVRA BMP1 BMP5 BMP6 BNIPL BOC BPIFC BRSK2 C12orf57 C1QA C1QB C1QC C1QL1 C1QTNF1 C1QTNF3 C1QTNF5 C1RL C21orf91 C2orf66 C3 C3AR1 C4A C4B C4BPB C5 C5AR1 C5AR2 C6 CA11 CA14 CA9 CABLES1 CABYR CACNA1B CACNA1D CACNA1E CACNA2D3 CACNB4 CADM2 CADM3 CADPS CALB1 CALD1 CALML3 CALML5 CAMK1 CAND2 CAPG CAPN3 CAPN8 CARD10 CARD16 CASP1 CASP10 CASP14 CASP4 CASQ2 CAT CATSPERG CAV1 CAV2 CAVIN2 CCDC15 CCDC3 CCDC6 CCDC69 CCDC8 CCDC80 CCIN CCL11 CCL14 CCL19 CCL2 CCL21 CCN1 CCN2 CCN5 CCNA1 CCT8 CD14 CD177 CD1C CD248 CD4 CD53 CD55 CD68 CD84 CD86 CD9 CD99 CDC14B CDC20B CDC25B CDCP1 CDH1 CDH16 CDH19 CDH2 CDH23 CDH3 CDH5 CDH8 CDK14 CDK15 CDK5R1 CDS1 CDYL2 CEACAM1 CEACAM5 CELF2 CELSR3 CEMIP2 CENPV CEP126 CEP15 CEP78 CERCAM CERS1 CERS3 CES2 CFAP263 CFAP47 CFAP54 CFAP57 CFB CGNL1 CGREF1 CHD7 CHGA CHGB CHIT1 CHL1 CHN1 CHRM4 CHRNA9 CHRNB1 CHRNB2 CHRNE CHST11 CHSY1 CHSY3 CIDEA CITED2 CKM CKS2 CLCA2 CLCNKA CLCNKB CLDN1 CLDN11 CLDN7 CLEC12B CLEC18B CLEC2B CLEC5A CLGN CLIP2 CLIP4 CLMN CLSTN2 CMIP CMKLR2 CNKSR3 CNN1 CNNM1 CNTN1 CNTN3 COL12A1 COL14A1 COL18A1 COL19A1 COL1A1 COL1A2 COL22A1 COL28A1 COL3A1 COL4A1 COL4A2 COL4A3 COL4A4 COL4A5 COL5A1 COL5A2 COL5A3 COL6A3 COL6A5 COL6A6 COL7A1 COL9A3 COLGALT2 COPZ2 CORIN CORO2A COTL1 CPA3 CPE CPED1 CPT1B CPXM1 CPZ CRABP2 CRISPLD1 CSF1 CSF1R CSF2RA CSF3R CSGALNACT1 CSRP1 CSRP2 CST1 CST3 CTHRC1 CTPS1 CTSA CTSD CTSG CTSV CUBN CUX1 CUX2 CWH43 CX3CR1 CXCL12 CXCL13 CXCL14 CYB5B CYB5R2 CYBB CYP1B1 CYP26B1 CYP27B1 CYP2C8 CYP3A5 CYP4F11 CYP4F12 CYP4F22 CYP4F3 CYP7B1 CYSTM1 DAAM2 DAB2IP DACH1 DAPK1 DAZ2 DAZ4 DCBLD2 DCD DCHS1 DCLK1 DCN DES DGKI DHCR24 DHRS3 DIO2 DIPK1A DIRAS3 DISP2 DIXDC1 DKK2 DLG3 DLGAP1 DLGAP3 DMTN DNAH14 DNAH3 DNAH5 DNAH6 DNAJC1 DNER DNM1 DOC2A DOCK3 DOCK6 DOCK9 DOK4 DOK5 DPEP1 DPP4 DPYSL3 DR1 DRAM1 DSC1 DSC2 DSC3 DSE DSEL DSG1 DSG2 DSG3 DSG4 DTX4 DUOX2 DUSP14 DYNC2H1 DYSF EBF1 ECSCR EDN1 EEF1B2 EEIG1 EFNA1 EFNB2 EFR3B EGFL6 EGFLAM EHD4 EHF EID3 ELK3 ELL2 ELOVL4 EMCN EMILIN2 EML6 EMX2 ENKUR ENO3 ENPP4 EPB41L4B EPHA3 EPHA4 EPHX1 EPHX2 ERBB4 ERFE ERG ERMP1 ESAM ESM1 ESR1 ETNK2 ETS1 ETS2 ETV5 EVI2B EVPL EXPH5 F2R F2RL1 F2RL2 F3 FABP3 FABP4 FABP5 FAM107B FAM117B FAM169A FAM185A FAM25A FAP FARP1 FAT2 FAT3 FAT4 FAXDC2 FBLN1 FBLN2 FBLN5 FBN1 FBP1 FBXO2 FBXO27 FCER1G FCGBP FCGR2A FCGR2B FCGR3A FEM1C FERMT1 FERMT2 FGD5 FGF1 FGF14 FGF16 FGF2 FGF5 FGF7 FGF9 FHOD1 FHOD3 FILIP1L FKBP11 FKBP4 FKBP5 FLG FLG2 FLI1 FMO1 FMO2 FN1 FNDC1 FNDC4 FOLR2 FOXC1 FOXD2 FOXL2 FOXP1 FRAS1 FREM1 FREM2 FRK FRMD4A FRMD5 FRMD6 FSCB FSD1 FSTL1 FTH1 FTL FUCA1 FUT2 FUT8 FZD10 FZD4 FZD6 GAB3 GABBR1 GABRB2 GABRB3 GABRP GADD45B GADD45G GALNT12 GALNT15 GALNT16 GALNT17 GALNT5 GALNT7 GALNT9 GANC GATA3 GATA6 GCFC2 GCLM GCOM1 GDAP1 GDF6 GFRA2 GFRA3 GGT5 GIPR GJB6 GJC2 GLI1 GLI3 GLIPR2 GLIS2 GLT8D2 GMPR GNAO1 GNB4 GNE GNG11 GNPTAB GOLGA6L4 GOLGA6L9 GP6 GPC3 GPC4 GPD1 GPM6B GPR158 GPR161 GPR176 GPR34 GPRC5A GPRC5C GRAMD1B GRAMD1C GRAMD2B GRB7 GREB1L GREM1 GRHL1 GRIA3 GRIK2 GRIP2 GRK5 GSAP GSDME GSPT2 GSR GSTM3 GSTM5 GSTP1 GUCY1A1 GUCY1B1 GUK1 GZMB HAAO HABP4 HAL HAPLN1 HAVCR2 HBA2 HBB HBEGF HDAC7 HDC HEATR5A HECW1 HECW2 HEG1 HEPH HGF HHIP HIF3A HIP1 HIP1R HIVEP2 HIVEP3 HLA-DMA HMGA1 HMGA2 HMGCR HNMT HOPX HOXA11 HOXA13 HOXC4 HOXD10 HP HPSE HSD17B11 HSD17B2 HSD17B3 HSPA12B HSPA1A HSPA4L HSPD1 HSPG2 HTR1D HTR2A HTR2B HTR7 HTRA1 HTRA3 HYDIN ICAM1 IFITM1 IFITM10 IGDCC4 IGFBP4 IGFBP5 IGFBP6 IGFBP7 IGSF11 IGSF9 IGSF9B IL11RA IL13RA1 IL13RA2 IL17RD IL18R1 IL1RAP IL33 IL36R IL4I1 IL6 IMPACT IMPDH2 INA INPP4B IQGAP1 IRAK2 IRF6 IRS1 IRS4 ISL1 ISLR ISM1 ISYNA1 ITGA1 ITGA2B ITGA8 ITGA9 ITGAM ITGB5 ITGB6 ITIH5 ITM2B ITPR2 IVD IVL JAG1 JAKMIP3 JPH2 JPH4 KAZALD1 KCNC3 KCND1 KCND2 KCND3 KCNG3 KCNH1 KCNH3 KCNH8 KCNIP2 KCNIP4 KCNJ3 KCNJ8 KCNK2 KCNK9 KCNN1 KCNQ2 KERA KHDRBS2 KHDRBS3 KIAA1217 KIAA1755 KIF5A KIRREL2 KISS1 KIT KLF12 KLF6 KLHDC8A KLHL15 KLHL4 KLHL41 KLK11 KLK14 KLK5 KNDC1 KNSTRN KPLCE KPRP KREMEN1 KRT1 KRT10 KRT14 KRT2 KRT23 KRT5 KRT6A KRT6B KRT6C KRT7 KRT77 KRT78 KRT80 KRT9 KRTDAP L1CAM LAD1 LAMA2 LAMA3 LAMA4 LAMB3 LAMB4 LAMC2 LAMP3 LAPTM5 LAYN LBH LCA5 LCN2 LDB3 LDHB LDLRAD3 LEF1 LFNG LGALSL LGI4 LHX8 LILRA1 LILRA2 LILRB4 LIMCH1 LIMK2 LIMS2 LIMS3 LIN7A LIPA LIPG LIPH LMO7 LMOD1 LNX1 LONRF2 LOX LOXL1 LOXL2 LOXL3 LOXL4 LPA LRFN5 LRP1 LRRC15 LRRC32 LRRC34 LRRC38 LRRC8A LRRC8B LRRC8C LRRC8D LRRC8E LSP1 LSR LTF LUM LVRN LYPD1 LYPD2 LYPD3 LYPD5 LYPD6 MAFB MAL2 MANEAL MAOA MAP2 MAP3K12 MAP3K15 MAP3K8 MAPK10 MAPK15 MAPK8IP2 MASP1 MBOAT1 MBOAT2 MCAM MCF2L MCHR1 MDM2 ME1 MECOM MED15 MEDAG MEIOC MEIS2 MELTF MERTK MET MFAP2 MFAP3L MFAP4 MFSD2A MFSD6 MGAM MGAM2 MICAL2 MIER3 MKX MLPH MLXIPL MMP11 MMP2 MMP24 MMP28 MMP7 MMP9 MMRN1 MN1 MNMIP1 MOXD1 MPC2 MPP7 MRAP2 MRC2 MRGPRF MS4A2 MS4A4A MS4A7 MSI2 MSR1 MTBP MTCL1 MTSS1 MTSS2 MTUS1 MUC4 MUCL1 MVB12B MXRA5 MYB MYBPC2 MYCN MYCT1 MYL2 MYLK MYO1B MYO1D MYO7A MYOC MYOM3 NACA NACAD NALF2 NAMPT NCAM1 NCEH1 NCKAP5 NCOA3 NDRG1 NDRG2 NEDD9 NEFH NEFL NEFM NEGR1 NEK10 NEK6 NES NETO2 NEXMIF NFE2L2 NFE2L3 NHERF2 NHS NHSL1 NHSL2 NID1 NID2 NIN NIPAL1 NIPAL4 NIPSNAP1 NKAIN4 NLRC5 NLRP1 NME1 NOC3L NOD1 NOG NOMO3 NOTCH1 NOVA1 NOVA2 NOX4 NPAS1 NPIPB6 NPL NPR3 NPS NPTX1 NPY4R2 NR1D1 NR2E1 NR2F1 NR5A2 NRAP NRCAM NREP NRG1 NRK NRN1 NRP2 NRXN1 NRXN2 NSMF NTM NTN4 NUAK1 NUP210 NUP93 NWD1 NXPH2 OCLN OGDHL OLFM1 OLFML2B OLR1 OMD OR2W3 OSR1 OTULINL OVCH1 P2RX5 P2RY12 P3H2 P4HA3 PABPC1L PAK1 PALLD PALM2AKAP2 PAM PAMR1 PAQR5 PAQR7 PARD6B PAX9 PBX3 PCDH10 PCDH11X PCDH15 PCDH19 PCDH7 PCDH9 PCDHB5 PCLO PCOLCE PCSK1 PCSK5 PCSK9 PDE10A PDE11A PDE1B PDE1C PDE3A PDE4A PDE4DIP PDE5A PDGFRB PDGFRL PDIA2 PDLIM3 PDP1 PDPN PDZD4 PDZRN3 PDZRN4 PEAR1 PELI2 PENK PER3 PERP PGAM2 PGAP1 PGD PGM2L1 PGR PHACTR3 PHEX PHKA1 PHOSPHO1 PI16 PICK1 PIGR PIR PITPNM2 PITPNM3 PITX1 PITX2 PKHD1L1 PKP1 PLA2G2A PLA2G4C PLA2G4D PLA2G4E PLA2G4F PLCB1 PLCB2 PLCB4 PLCG2 PLD4 PLEKHA5 PLEKHA7 PLEKHF1 PLEKHG2 PLEKHG5 PLEKHH1 PLIN1 PLIN4 PLLP PLOD1 PLP1 PLPP4 PLPPR4 PLTP PLXDC2 PLXND1 PMEPA1 PNMA6A PNOC PNP PODN POPDC1 POPDC3 POSTN PPARGC1A PPARGC1B PPM1H PPP1R3A PPP1R9A PPP2R2C PPT2 PRDM16 PRDX1 PRDX6 PRELID2 PRELP PREX1 PREX2 PRG4 PRICKLE1 PRICKLE2 PRKACB PRKAR1B PRKCA PRKCG PRKCI PRKD1 PRNP PRPH PRR36 PRR5 PRR5L PRRT1 PRRX1 PRUNE2 PSAP PSAT1 PSD PSD4 PSME2 PTCH1 PTGDR PTGDS PTGER3 PTGES PTGFRN PTGIS PTGR1 PTGS2 PTHLH PTK6 PTK7 PTN PTPN20 PTPN21 PTPRB PTPRN2 PTPRO PTPRR PTPRS PTPRZ1 PWWP3B PXDN PYGL PYGM QPCT QRFPR RAB25 RAB32 RAD18 RAD51B RAET1E RAET1G RANBP17 RAPGEF3 RAPH1 RARB RASA4 RASA4B RASAL2 RASGRF2 RASIP1 RASL11A RASSF5 RBM47 RBP1 RBP7 RBPMS RDH12 REEP1 RERG RESF1 RFTN1 RFTN2 RGL3 RGMB RGS9 RHOBTB1 RHOBTB3 RHOJ RHOU RHPN2 RILPL2 RIMS2 RIN2 RIPK4 RIPOR2 RNF144A RNF207 ROBO1 ROBO2 ROBO3 ROBO4 ROR2 RPGR RPL10A RPL12 RPL13A RPL14 RPL17 RPL22L1 RPL23A RPL29 RPL3 RPL30 RPL31 RPL32 RPL34 RPL35A RPL36A RPL38 RPL39 RPL9 RPLP0 RPLP1 RPS12 RPS13 RPS14 RPS17 RPS18 RPS21 RPS23 RPS24 RPS25 RPS27 RPS29 RPS3 RPS3A RPS4X RPS6 RPS6KA1 RPSA2 RPTN RRAD RRAS2 RRM2B RTL9 RTN1 RTN4RL1 RUFY4 RUNDC3A RUNX1 RUNX2 RYR1 RYR2 RYR3 S100A14 S100A16 S100A3 S100B S1PR3 SACK1C SACK1G SACS SALL3 SAT1 SBSN SCAI SCAND3 SCARB1 SCARF2 SCD SCEL SCN1B SCN2A SCN3A SCNN1A SDC1 SDC4 SDK2 SDR16C5 SECTM1 SEL1L3 SELE SELENBP1 SELP SELPLG SEMA3C SEMA4B SEMA6B SERPINA12 SERPINB1 SERPINB13 SERPINB3 SERPINB4 SERPINB5 SERPINF1 SETBP1 SEZ6L2 SFMBT2 SFN SFRP1 SFRP2 SFRP4 SGCD SGIP1 SH3BP4 SH3BP5 SH3PXD2B SHANK3 SHC1 SHC3 SHC4 SHISA9 SHROOM4 SIDT1 SIGLEC9 SIK1 SINHCAF SLC11A1 SLC12A8 SLC14A1 SLC15A1 SLC16A2 SLC16A3 SLC16A9 SLC17A7 SLC18A3 SLC1A3 SLC20A1 SLC20A2 SLC22A3 SLC24A3 SLC25A29 SLC27A2 SLC29A2 SLC29A4 SLC2A1 SLC2A12 SLC2A5 SLC35G2 SLC37A2 SLC39A10 SLC39A14 SLC43A2 SLC44A1 SLC44A2 SLC44A3 SLC47A1 SLC4A7 SLC60A1 SLC6A14 SLC6A8 SLC6A9 SLC7A2 SLC8A1 SLC9A7 SLC9B2 SLCO2B1 SLCO4A1 SLIT2 SLURP1 SMARCB1 SMARCD3 SMOC2 SMOX SMPDL3A SMTN SNAI2 SNCA SNCAIP SNCG SNED1 SNRPN SNTB1 SNURF SNX10 SNX25 SNX32 SOD2 SORBS2 SORD SORL1 SOX17 SOX18 SOX5 SOX9 SP7 SPARC SPATS2L SPEG SPINK1 SPINK5 SPINK6 SPNS2 SPON1 SPON2 SPP1 SPRR1A SPRR1B SPRR2D SPRR2E SPRR2G SPRY1 SPTB SPTBN2 SPTBN4 SPTBN5 SPTLC2 SQSTM1 SSR4 ST3GAL5 ST3GAL6 ST6GAL1 ST8SIA1 STAB2 STARD13 STARD9 STEAP3 STEAP4 STK17A STK17B STMN2 STMN3 STON1-GTF2A1L STON2 STOX1 STRIP2 STXBP2 STXBP5 SUCNR1 SULF2 SULT1A1 SULT2B1 SUN3 SUSD4 SUSD5 SUZ12 SWAP70 SYBU SYCE1 SYNE2 SYNGAP1 SYNJ2 SYT14 SYT15 SYTL2 TACC2 TACR1 TACSTD2 TAGLN TARBP1 TBC1D2 TBX15 TBX3 TBX5 TBXAS1 TC2N TCF4 TCF7L1 TCIM TENM4 TEX9 TFEC TFPI TFPI2 TFRC TGFB2 TGFB3 TGFBI TGM1 TGM3 TGM5 THBS1 THBS2 THBS3 THBS4 THNSL2 THSD7A TIAM1 TIE1 TINAGL1 TJP2 TKT TLE2 TLL2 TLN2 TLR2 TLR3 TLR5 TLR7 TM6SF1 TM7SF3 TMC7 TMEM100 TMEM119 TMEM130 TMEM132B TMEM144 TMEM145 TMEM178A TMEM178B TMEM184A TMEM200A TMEM204 TMEM45A TMEM98 TMPRSS11E TMPRSS13 TMPRSS2 TMT1A TMTC1 TMX4 TNC TNFAIP3 TNFAIP6 TNFRSF11A TNFRSF11B TNFRSF19 TNFRSF25 TNIK TNK1 TNMD TNN TNNI3 TNS1 TNS2 TNS3 TOB1 TOX TP63 TPM1 TPO TPP1 TPSAB1 TPSB2 TRABD2A TRAF5 TRAFD1 TREM2 TRIB1 TRIM16 TRIM58 TRIM6 TRIM9 TRMT11 TRO TRPC4 TRPC6 TRPM2 TRPM6 TRPS1 TSC22D2 TSGA10 TSHZ2 TSKS TSKU TSPAN2 TSPAN7 TSPAN8 TSPAN9 TTYH2 TUBA1A TUBA8 TUBB6 TUSC3 TXN TXNRD1 TYRO3 TYROBP TYRP1 UBASH3B UBD UBE2Q2 UCHL1 UGCG UGDH UGP2 UNC13A UNC13D UNC5C UPK3B UPK3BL1 UPP1 USP44 VAV1 VAV2 VAV3 VGLL3 VIM VIP VIT VOPP1 VPS37B VSIG10 VSIG4 VSTM4 VTN WASF1 WDR17 WFDC5 WNK3 WNT7A WWC1 WWC3 WWP2 XIRP1 XIRP2 XPNPEP2 XRCC4 XYLT1 ZC3H12B ZCCHC14 ZDHHC14 ZMYND8 ZNF185 ZNF229 ZNF239 ZNF280B ZNF334 ZNF365 ZNF423 ZNF483 ZNF518B ZNF521 ZNF532 ZNF561 ZNF662 ZNF680 ZNF704 ZNF750 ZNF850 ZNF888 ZP3

Column: CAC2-45-1760-s002.xlsx-Supplementary_Table_S3-Unnamed_8
Genes (1998): A2M A4GALT ABCA13 ABCA2 ABCA6 ABCA7 ABCB4 ABCC3 ABCC6 ABCE1 ABHD2 ABI3BP ABLIM2 ABLIM3 ABRA ACACA ACADS ACAT1 ACKR2 ACKR4 ACP5 ACSL5 ACSM3 ACSS3 ACTN4 ACTR3B ACVRL1 ADAM10 ADAM19 ADAM33 ADAMTS12 ADAMTS14 ADAMTS15 ADAMTS4 ADAMTS6 ADAMTS7 ADAMTS8 ADAMTSL1 ADAMTSL2 ADAMTSL3 ADAP2 ADCY4 ADCY5 ADCY9 ADD2 ADGRA3 ADGRB1 ADGRE1 ADGRE2 ADGRE5 ADGRF4 ADGRG1 ADGRG6 ADGRL1 ADORA3 ADRA1B ADRB2 AEBP1 AEBP2 AFAP1 AFAP1L1 AFAP1L2 AGAP2 AGMO AHNAK AHNAK2 AIF1 AIF1L AIM2 AK1 AK5 AKAP13 AKAP6 AKNAD1 AKR1C1 AKR1C2 AKR1E2 ALCAM ALDH1A1 ALDH1L2 ALDH2 ALDH3A1 ALDH3B1 ALDH3B2 ALDH9A1 ALOX5AP ALPK1 ALPK3 ALPL ALS2CL AMIGO2 AMOTL1 AMOTL2 AMPD3 AMPH ANGPT1 ANGPTL4 ANGPTL5 ANK2 ANKFN1 ANKH ANKRD1 ANKRD18A ANKRD29 ANKRD30BL ANKRD35 ANOS1 ANPEP ANTXR2 ANXA1 ANXA6 ANXA8 ANXA8L1 AOAH AOPEP AOX1 AP1S2 AP1S3 APBB1IP APC2 APOC2 APOD APOL1 APOL3 APOL4 APOL6 AQP1 AQP3 AQP5 AR ARAP3 ARFGEF3 ARG1 ARHGAP10 ARHGAP12 ARHGAP23 ARHGAP24 ARHGAP29 ARHGAP30 ARHGAP32 ARHGAP4 ARHGAP6 ARHGEF10L ARHGEF25 ARHGEF37 ARHGEF5 ARID5A ARK2C ARL4A ARL4C ARMCX2 ARRB1 ARRDC2 ART4 ASAP2 ASIC2 ASL ASPA ASPG ASS1 ASZ1 ATAD3C ATP11C ATP13A2 ATP2A3 ATP6AP2 ATP6V0D2 ATP6V1B1 ATP8B4 AVIL AVPI1 AXIN2 B2M B3GNT3 B4GALNT4 B4GALT1 BAG2 BAG3 BAMBI BAZ1A BCAR3 BCAT1 BCL2L1 BCL6 BEX3 BHLHE40 BHMT2 BIN2 BIRC3 BIRC7 BLNK BMERB1 BMP1 BMP2 BMP6 BMP8A BMP8B BNC2 BST2 BTK C10orf71 C12orf75 C19orf33 C1GALT1 C1QA C1QB C1QC C1QL1 C1S C1orf116 C1orf162 C1orf198 C2 C3AR1 C3orf52 C4B C5AR2 C6orf132 C6orf15 CA11 CA14 CA2 CABLES1 CACNA1B CACNA1C CACNA1D CACNA1E CACNA2D1 CACNA2D3 CACNG6 CADM1 CADM2 CALB2 CALCRL CALML3 CALML5 CAMK1D CAMK2D CAMK2N1 CAPG CAPN1 CAPN3 CAPRIN2 CARD10 CARD11 CARD16 CASK CASKIN2 CASP1 CASP10 CASP14 CASP4 CAV1 CAV2 CAVIN1 CAVIN2 CBS CCDC180 CCDC8 CCDC88B CCDC9B CCIN CCKBR CCL2 CCL20 CCL21 CCL3L1 CCL4L2 CCN2 CCN4 CCN5 CCNA1 CCT8 CD109 CD14 CD163 CD1A CD2 CD207 CD34 CD37 CD3D CD3E CD4 CD44 CD47 CD53 CD59 CD68 CD70 CD74 CD82 CD84 CD86 CD9 CD93 CDC14B CDC20B CDC50B CDCA2 CDCA7 CDCP1 CDH1 CDH10 CDH13 CDH16 CDH23 CDK1 CDK15 CDK5RAP2 CDKN1A CDSN CEACAM1 CELF2 CEMIP CENPE CENPF CEP128 CEP170B CES2 CFAP263 CFAP47 CFAP57 CFB CFH CFHR1 CFI CGNL1 CHAT CHCHD10 CHD5 CHD7 CHIT1 CHN1 CHN2 CHPF CHRD CHRNA1 CHRNB1 CHRNE CHST11 CHST14 CHST2 CHST3 CHSY3 CIITA CIP2A CIT CITED2 CKB CKM CLCNKB CLDN1 CLDN16 CLEC2B CLEC5A CLIC5 CLIP2 CLIP3 CLSTN2 CMKLR1 CMKLR2 CNN2 CNTN4 CNTN5 CNTNAP1 COBL COL13A1 COL15A1 COL17A1 COL18A1 COL21A1 COL22A1 COL24A1 COL27A1 COL28A1 COL4A2 COL4A3 COL5A1 COL6A1 COL6A3 COL7A1 COL8A1 COL9A1 COPZ2 CORO1A CORO2A CORO2B CORO6 COTL1 COX7A1 COXFA4L3 CP CPA3 CPA4 CPAMD8 CPEB2 CPED1 CPM CPNE8 CPPED1 CPVL CPXM2 CPZ CRIM1 CRTAC1 CSF1 CSF1R CSF2RB CSF3R CSGALNACT1 CSRP1 CSRP2 CST3 CSTB CTAGE4 CTIF CTSA CTSB CTSD CTSH CTSK CTSS CTSZ CTTNBP2 CUX1 CUX2 CX3CL1 CX3CR1 CXCL8 CXCR4 CYB5B CYB5R2 CYB5R3 CYBA CYBB CYGB CYP11A1 CYP26B1 CYP27A1 CYP27C1 CYP39A1 CYP4F22 CYP4F3 CYTH3 CYTH4 DAB2 DACT1 DAPK2 DBNDD2 DCBLD1 DCBLD2 DCLK1 DCSTAMP DDAH1 DDX3Y DENND2D DENND3 DEPDC1 DEPTOR DES DGKH DHRS3 DHRS7 DIO2 DIPK1A DKK1 DKK2 DLC1 DLGAP1 DLGAP4 DLL1 DMBT1 DMD DMGDH DNAH11 DNAH6 DNAJA4 DNAJC1 DNAJC6 DNM1 DNMT3B DOCK10 DOCK11 DOCK2 DOCK4 DOCK5 DOCK8 DOK4 DOK5 DPYD DPYSL2 DRAM1 DRD2 DSC1 DSC2 DSCAML1 DSE DSEL DSG1 DSG2 DSP DTNA DTX4 DUOX1 DUOX2 DUOXA1 DUSP1 DUSP14 DUSP4 DUSP5 DUSP7 DZIP1 DZIP3 E2F7 EBF1 EBF3 EBF4 ECE1 ECM1 ECSCR EDIL3 EDN1 EDNRA EEA1 EEIG1 EEPD1 EFEMP1 EFHD2 EGFLAM EGFR EHD3 EHD4 EHF EIF1AY EIF3E ELF4 ELK3 ELL2 ELMO1 EMB EMILIN2 EML6 EMP1 ENDOD1 ENG ENKUR ENOX2 ENPP1 ENPP2 ENPP4 ENTPD1 ENTPD2 ENTREP1 EPB41L3 EPB41L4A EPHA2 EPHA5 EPHB6 EPHX1 EPHX2 EPN3 EPS8L1 ERAP2 ERBB4 ERFE ESPN ESYT2 ETS1 ETV1 ETV4 ETV5 EVI2B EXTL1 EZH2 F10 F11R F2R F2RL1 FABP3 FADS3 FAM107A FAM107B FAM135A FAM13C FAM153A FAM180A FAM185A FAM50A FANCD2 FAS FAT1 FAT4 FBLN1 FBLN2 FBP1 FBXL13 FCER1A FCER1G FCGBP FCGR1A FCGR2A FCGR2B FCGR2C FCGR3A FCHSD1 FCN1 FERMT3 FEZ1 FGD2 FGD4 FGF10 FGF13 FGF2 FGL2 FHAD1 FHL1 FHL2 FHOD3 FKBP11 FLG FLI1 FLNB FMN1 FMNL2 FMNL3 FN1 FNDC4 FOLR2 FOSB FOXA1 FOXC2 FOXD2 FOXL1 FOXL2 FOXL2NB FOXO1 FOXP2 FOXS1 FPR3 FRAS1 FREM1 FRK FRMD4A FRMD5 FRMD6 FSIP2 FTH1 FTL FUCA2 FUT8 FXYD3 FXYD5 FYN FZD7 GAB3 GABBR1 GADD45B GALNT10 GALNT12 GALNT14 GALNT17 GANC GASK1B GATA2 GATA6 GATM GBP2 GCA GCFC2 GCNT2 GCOM1 GCSH GDPD5 GFOD1 GFRA1 GFRA2 GGT5 GHR GIMAP4 GIPR GJA3 GJB3 GLDC GLI3 GLIPR1 GLIPR2 GLTP GLUL GNAL GNB4 GNG11 GNPTAB GNS GOLGA8K GPAT2 GPC1 GPC6 GPLD1 GPM6B GPNMB GPR176 GPR183 GPR39 GPRASP1 GPRC5B GPX3 GPX7 GRAMD1B GREB1 GRID1 GRIK2 GRIN2D GRIP2 GRN GSDMC GSDME GSN GSPT2 GSTA1 GSTT2B GUCY1A2 GUK1 GZMA H1-1 H3-3B H3C11 HAAO HABP4 HAS2 HAVCR2 HBA2 HBB HBEGF HCK HCLS1 HDAC7 HDAC9 HDC HEBP2 HECW1 HELB HELLS HEPH HES6 HEY2 HFE HGF HIF3A HIP1 HIVEP1 HIVEP3 HK1 HK3 HLA-A HLA-B HLA-C HLA-DMA HLA-DMB HLA-DPA1 HLA-DPB1 HLA-DQA1 HLA-DQA2 HLA-DQB1 HLA-DQB2 HLA-DRA HLA-DRB1 HLA-DRB5 HLA-E HLA-F HMCN2 HMGA1 HMGB2 HMOX1 HNRNPA1 HNRNPA1L2 HOGA1 HOMER1 HOMER3 HOXB6 HOXC8 HOXD10 HOXD11 HPSE HR HRC HRH1 HSD11B1 HSD17B11 HSPA12B HSPA1A HSPA2 HSPA6 HSPD1 HTATIP2 HTRA1 HTRA3 HYAL1 HYCC1 IBSP ICA1 ICAM1 IDH2 IER3 IER5 IFFO2 IFI16 IFI27L2 IFI30 IFIH1 IFITM1 IFITM10 IFITM2 IFNE IFT57 IGBP1 IGDCC4 IGF2BP1 IGF2BP2 IGF2BP3 IGFL2 IGLL5 IGSF3 IGSF6 IHO1 IL10RA IL13RA1 IL16 IL17RE IL18R1 IL1B IL1R1 IL1R2 IL1RAP IL1RN IL20RB IL21R IL32 IL34 IL36R IL3RA IL4I1 IL4R IL6R IL6ST IMPDH2 INHBA INHBB INPP5D IQCJ-SCHIP1 IRAK2 IRF1 IRF8 IRS1 ISLR ISM1 ITGA10 ITGA2 ITGA3 ITGA5 ITGA8 ITGAL ITGAM ITGAX ITGB1 ITGB2 ITGB4 ITGB5 ITGB6 ITGB8 ITK ITM2A ITPR1 ITPR2 ITPR3 JAG2 JAK1 JAK3 JAKMIP2 JAML JCAD JDP2 JHY JPH1 JPH2 JUNB JUP KAZN KBTBD12 KCNB1 KCND3 KCNIP2 KCNIP3 KCNK1 KCNK9 KCNMB4 KCNN4 KCNQ2 KCNT2 KDELR3 KDM5D KERA KHDRBS3 KIAA0930 KIAA1671 KIAA1755 KIF11 KIF15 KIF18A KIF3C KIF5C KITLG KLF12 KLHL13 KLHL15 KLHL5 KLHL6 KLRG2 KPLCE KRT14 KRT15 KRT16 KRT17 KRT18 KRT6A KRT6B KRT78 KRT8 KRT80 KRT9 KTN1 KYNU L1TD1 LAG3 LAIR1 LAMA3 LAMA4 LAMB3 LAMC1 LAMC2 LAMC3 LAPTM5 LAYN LBH LCAT LCN2 LCP1 LCP2 LDLR LEF1 LFNG LGALS3 LGALS7 LGALS7B LGALS9 LGALSL LGI4 LGR6 LHFPL2 LHFPL6 LIF LIFR LILRA1 LILRA2 LILRB1 LILRB2 LILRB3 LILRB4 LIMS3 LIPA LIPG LIPH LITAF LLGL2 LMCD1 LMNA LMO7 LMOD2 LNX1 LOX LOXL4 LPA LPAR1 LPAR6 LPCAT2 LPGAT1 LRP1 LRP11 LRRC2 LRRC8B LRRC8C LRRC8D LRRFIP1 LRRFIP2 LRRK1 LSP1 LSR LTBP1 LTBP2 LTBR LVRN LY75 LYNX1 LYPD1 LYPD2 LYST LYVE1 LYZ MACROD2 MAFB MAGEL2 MAGI1 MALL MALRD1 MAMDC2 MAML2 MAN1C1 MAP3K12 MAP3K5 MAP3K6 MAPK10 MAPK15 MAPK8IP1 MATK MCTP1 MCTP2 MDFIC MDM2 MED12L MEF2C MEFV MEGF6 MEGF9 MEIOC MEIS1 MELTF MEOX1 MERTK MFGE8 MFSD2A MGLL MGST1 MGST2 MICA MICALL2 MID1 MID2 MINAR1 MITF MKI67 MLIP MLLT3 MLPH MLXIPL MME MMP1 MMP10 MMP11 MMP12 MMP16 MMP19 MMP2 MMP24 MMP28 MMP3 MMP7 MMP9 MMRN1 MMRN2 MOB3B MOCOS MOV10L1 MPDZ MR1 MRAS MRC1 MS4A6A MS4A7 MSN MSR1 MSRA MST1R MT1A MT1E MT1M MT1X MT2A MTCL1 MTSS1 MTURN MTUS1 MUC1 MUC12 MUC16 MUC5B MX2 MYADM MYBL1 MYBPC2 MYCL MYCN MYD88 MYEOV MYH10 MYH14 MYL1 MYL11 MYL2 MYL9 MYLK MYLK4 MYO10 MYO15B MYO1B MYO1D MYO1F MYO1G MYO5A MYO6 MYO7A MYOC MYOM3 MYPN N4BP2 NACA NALF1 NAP1L1 NAV1 NAV3 NBPF14 NBPF4 NBPF6 NCEH1 NCF1 NCF2 NCF4 NCKAP1L NCOA3 NCOA7 NDC80 NDNF NDRG1 NEBL NECAB2 NECTIN4 NEDD9 NEFH NEFM NEGR1 NEK6 NES NETO1 NETO2 NFE2L3 NFIA NHERF2 NIBAN1 NIBAN2 NID1 NID2 NIN NIPSNAP1 NKD2 NLGN4X NLGN4Y NLRC5 NLRP1 NLRP12 NLRP3 NNMT NOC3L NOD1 NOD2 NOG NOTCH1 NOVA1 NOX4 NPAS2 NPC2 NPIPA1 NPIPA3 NPL NPM1 NPR3 NPY4R2 NR2F1 NR3C1 NR4A3 NRAP NRG1 NRK NRN1 NRP1 NRP2 NRXN2 NRXN3 NTM NTN4 NTRK3 NUP93 NUPR1 NUTM2F NXPH2 OAS2 OCIAD2 OCLN OGFRL1 OLFML2A OLFML2B OLR1 OR2A7 ORAI1 OSBP2 OSBPL6 OSCAR OSMR OSTF1 OTOA OXCT1 OXCT2 OXER1 OXTR P2RX7 P2RY1 P2RY12 P2RY2 P3H2 P4HA2 P4HA3 PABPC1L PADI2 PALLD PALM2AKAP2 PALMD PAM PAPPA PAQR5 PARD3B PARP10 PARP15 PARP8 PARVA PARVG PAX9 PBX1 PBX3 PC PCBP3 PCDH1 PCDH18 PCDH19 PCDH8 PCDH9 PCDHA1 PCDHA12 PCDHB10 PCDHB11 PCDHB13 PCDHB14 PCDHB16 PCDHB2 PCDHB3 PCDHB4 PCDHB5 PCDHB6 PCDHB7 PCDHB8 PCDHB9 PCDHGA2 PCDHGB2 PCGF5 PCSK1 PCSK6 PDCD1 PDCD4 PDE1A PDE1C PDE3B PDE4A PDE9A PDGFA PDGFB PDGFD PDGFRA PDGFRB PDLIM1 PDLIM2 PDLIM3 PDLIM4 PDLIM5 PDZD4 PDZK1IP1 PEG3 PELI1 PER3 PERP PFKFB3 PFKM PGAM2 PGAP6 PGGHG PGM2L1 PGM5 PGR PHACTR2 PHLDB1 PHLPP1 PHOSPHO1 PIEZO2 PIGR PIK3AP1 PIK3CD PIK3CG PIK3R3 PILRA PINK1 PITX2 PKD1L1 PKD1L2 PKIG PKM PKN3 PKP1 PLA2G4A PLA2G4C PLA2G4F PLA2R1 PLAAT2 PLAGL1 PLAU PLAUR PLBD2 PLCB2 PLCD3 PLCG2 PLCL2 PLD1 PLD4 PLEK PLEK2 PLEKHA7 PLEKHB1 PLEKHF1 PLEKHG2 PLEKHG4 PLEKHG5 PLEKHH1 PLEKHH2 PLIN2 PLK2 PLK3 PLPP1 PLPP3 PLPPR4 PLS3 PLXDC1 PLXNA1 PLXNA2 PLXNB1 PLXND1 PMAIP1 PMEPA1 PMP22 PNMA2 PNMA8A PNP PODNL1 PODXL POF1B PPARA PPARGC1B PPBP PPFIA2 PPFIBP1 PPFIBP2 PPP1R13L PPP1R3B PPP2R2B PPP2R3B PRCD PRDM1 PRDX2 PRF1 PRIM2 PRKACB PRKAG2 PRKAG3 PRKAR1B PRKAR2B PRKCA PRKCG PRKCH PRKCI PRKDC PRLR PRNP PROCR PRODH PROS1 PRPH PRPSAP1 PRR29 PRR5 PRRG4 PRRT2 PRSS23 PRUNE2 PSAP PSD PSD4 PSIP1 PSMB8 PSORS1C1 PTBP3 PTCH2 PTCHD4 PTGDS PTGES PTGS1 PTGS2 PTH1R PTHLH PTPN22 PTPN6 PTPRB PTPRC PTPRE PTPRJ PTPRM PTPRN2 PTPRR PTTG1IP PWWP3B PXDC1 PXDN PXN PYGB QPCT QRICH2 QSOX1 RAB17 RAC2 RAET1E RAET1G RAP1GAP2 RAPGEF2 RAPGEF3 RAPGEF5 RAPH1 RARRES2 RASAL2 RASGRP2 RASSF3 RASSF4 RASSF5 RAVER2 RBPMS RCAN2 REEP1 RELL1 RELN RETREG1 RFC3 RFLNB RFTN1 RFX8 RGCC RGL3 RGS1 RGS16 RGS2 RHBDF2 RHBDL2 RHOBTB1 RHOBTB3 RHOD RHOJ RHPN2 RIMS1 RIN2 RIPK4 RIPOR2 RIPOR3 RNASE1 RNASEL RNASET2 RNF144A RNF144B RNF207 RNPEPL1 RORA RP1 RPL10A RPL12 RPL14 RPL17 RPL23A RPL24 RPL26 RPL29 RPL3 RPL30 RPL32 RPL34 RPL35A RPL36A RPL37A RPL38 RPL39 RPL5 RPL7 RPL9 RPS14 RPS15A RPS17 RPS18 RPS2 RPS23 RPS24 RPS25 RPS3A RPS4X RPS4Y1 RPS6 RPS6KA2 RRAD RRBP1 RRM2B RSL1D1 RSPO2 RTL8B RTN1 RUFY4 RUNX1 RUSC2 RYR1 RYR3 S100A1 S100A11 S100A13 S100A2 S100A3 S100A4 S100B S1PR3 SAA1 SACK1B SALL2 SAMD9 SAMSN1 SASH1 SATB1 SATB2 SCARA5 SCD SCD5 SCN1B SCN2A SCN3A SCN4A SCNN1A SCPEP1 SDC4 SDK1 SEC14L1 SEL1L3 SELPLG SEMA4G SEMA5A SEMA6D SERINC2 SERPINA1 SERPINA3 SERPINB1 SERPINB6 SERPINB8 SERPINB9 SERPINE1 SERTAD2 SESN3 SESTD1 SETD7 SFN SFRP1 SFRP4 SFXN3 SGCA SGCE SGIP1 SGMS2 SGO2 SGPP2 SH3BGRL3 SH3BP4 SH3BP5 SH3D19 SH3RF2 SH3RF3 SH3TC1 SH3TC2 SHANK1 SHANK2 SHB SHC1 SHC4 SHISA9 SHISAL1 SHROOM2 SHROOM3 SIAE SIDT1 SIGLEC1 SIGLEC9 SIK1 SIN3B SIPA1L1 SIPA1L2 SIRPB1 SIRPB2 SIX1 SIX2 SKAP2 SKIDA1 SLA SLAMF7 SLAMF8 SLC10A6 SLC11A1 SLC12A8 SLC13A4 SLC14A1 SLC15A3 SLC16A12 SLC16A14 SLC16A3 SLC17A7 SLC17A9 SLC1A3 SLC1A4 SLC1A5 SLC20A1 SLC20A2 SLC24A2 SLC26A9 SLC27A4 SLC29A1 SLC29A3 SLC29A4 SLC2A10 SLC2A12 SLC2A14 SLC2A5 SLC37A2 SLC38A2 SLC38A5 SLC39A13 SLC39A14 SLC40A1 SLC43A2 SLC44A2 SLC44A3 SLC48A1 SLC4A11 SLC52A3 SLC5A3 SLC5A5 SLC6A4 SLC6A6 SLC7A1 SLC7A7 SLC7A8 SLC9A2 SLCO1B3 SLCO2B1 SLCO4A1 SLFN5 SLIT2 SLURP1 SLX1A SMAD3 SMAD9 SMAGP SMARCB1 SMARCD3 SMCHD1 SMOC1 SMPDL3A SMPX SMURF2 SNCA SNCAIP SNCG SNED1 SNTB1 SNTG2 SNX10 SNX25 SNX30 SNX7 SOBP SOCS2 SOD2 SORBS1 SORBS2 SORT1 SOST SOX13 SOX17 SP100 SP140L SPART SPATA18 SPATS2L SPHK1 SPI1 SPINT1 SPINT2 SPNS2 SPOCK1 SPON2 SPRR1A SPRR1B SPRR2E SPRR2G SPRY1 SPRY2 SPRY4 SPTBN2 SPTBN4 SQOR SRGAP1 SRGN SRPX SRPX2 SSBP2 SSX2IP ST14 ST3GAL6 ST6GAL1 ST6GALNAC2 ST8SIA1 ST8SIA4 STAB1 STAB2 STARD8 STBD1 STEAP3 STIM2 STING1 STK17A STK32B STK33 STMN1 STMN2 STON1-GTF2A1L STON2 STRA6 STRIP2 STX1A STXBP1 STXBP2 SUCNR1 SUGCT SULF1 SULT1A3 SUN2 SUN3 SUSD2 SUSD5 SVEP1 SYK SYNGAP1 SYNGR2 SYNJ2 SYNM SYT1 SYT2 TAB3 TACC2 TACSTD2 TAGLN TANC1 TAP1 TAX1BP3 TBC1D1 TBC1D2 TBC1D4 TBX1 TBX18 TBX2 TBXAS1 TCAF2 TCEAL4 TCF4 TCF7L1 TCIRG1 TCN2 TEAD4 TEK TENM2 TENM4 TERF2IP TES TFAP2A TFAP2C TFPI TFPI2 TFR2 TGFA TGFB3 TGFBI TGFBR1 TGM1 TGM2 THBD THPO THRB THSD1 THSD4 TIAM2 TIE1 TIMP1 TIMP3 TLE4 TLL2 TLR1 TLR2 TLR6 TLR7 TM4SF1 TM4SF18 TM6SF1 TM7SF3 TMBIM1 TMC1 TMC6 TMC8 TMEM100 TMEM131L TMEM132B TMEM132D TMEM176A TMEM176B TMEM178A TMEM200A TMEM200C TMEM214 TMEM255A TMEM26 TMEM35A TMEM44 TMEM45A TMIE TMTC2 TNFAIP6 TNFRSF10A TNFRSF10B TNFRSF10C TNFRSF11A TNFRSF11B TNFRSF1B TNFRSF21 TNFRSF25 TNFRSF8 TNFSF11 TNNC1 TNNI2 TNS1 TNS2 TNS3 TNS4 TOM1L1 TOM1L2 TOP2A TOP6BL TOX2 TPBG TPD52L1 TPMT TPP1 TPR TPSAB1 TPST1 TRAK1 TRAM2 TRANK1 TREM1 TREM2 TRIB2 TRIM14 TRIM22 TRIM25 TRIM29 TRIM6 TRIM7 TRIML2 TRO TRPM2 TRPM4 TRPM7 TRPS1 TRPV2 TRPV3 TRPV4 TSC22D3 TSGA10 TSPAN5 TTN TTYH2 TTYH3 TUB TUBA4A TUBB2A TUBB6 TUT4 TXLNB TXN TXNRD1 TYMP TYRO3 TYROBP UBA7 UBALD2 UBC UGCG ULBP2 UNC13B UNC13D UNC5B UNC5C UNC93B1 UPP1 USP9Y UTY VAMP5 VAT1L VAV1 VAV2 VAV3 VCL VDR VEGFB VEGFC VOPP1 VSIG10 VSIG4 VSNL1 WARS1 WAS WASF1 WDFY4 WIPF1 WIPI1 WNK3 WNT10A WNT7A WWC3 XAF1 XDH XG XIRP2 XKR4 XYLT1 YBX3 ZBED1 ZBED8 ZCCHC12 ZDBF2 ZDHHC14 ZDHHC2 ZEB2 ZFP36L1 ZFPM2 ZFX ZFY ZGRF1 ZHX2 ZIC1 ZIC2 ZIM2 ZNF239 ZNF251 ZNF365 ZNF439 ZNF492 ZNF516 ZNF518B ZNF521 ZNF556 ZNF605 ZNF616 ZNF667 ZNF732 ZNF814 ZNF850 ZNF91 ZNF93 ZSWIM6
